Paper: PMC10721597
Gene lists read by software from the paper's tables and supplementary files (Rummagene). Names were converted to human gene symbols, whatever the organism studied; row order is not kept.

Column: 41598_2023_49752_MOESM5_ESM.docx-0-A1BG
Caption: cluster by univariate COX analysis and identified 1416 DEGs associated with prognosis (Supplementary Table **S3**)  Supplementary Table S3
Genes (138): ACSL5, ADAMTSL5, AHNAK2, ANXA11, APLP2, ARHGAP32, ASB16, B3GNT5, BCL9L, BMP2, BUB1, C1QTNF4, CAB39, CAPN1, CATSPER1, CCNA2, CD9, CDCA8, CDO1, CENPK, CHMP2B, CLDN4, CNOT1, CRCT1, CSNK2A3, CYFIP2, DDX18, DERA, DLGAP3, DPM3, DTL, E2F8, ELAC1, EPHA2, ERP29, EZH2, FAM114A1, FAM53B, FBXO34, FHL2, FOXQ1, GABARAP, GDAP1, GKAP1, GPD2, GPS2, GTF2IRD1, H2AC11, H4C9, HDGF, HMGA2, HPCAL1, IFT54, IGF2BP2, IL1RN, IQGAP3, ITGA3, KATNAL2, KCNN4, KIF18A, KLF3, KNTC1, KRT7, LDHA, LMNB1, LRRC57, MAD2L1, MAST3, MCU, MICAL2, MMP14, MROH8, MTDH, MVP, MYO1E, NCAPG2, NDUFV3, NHS, NOL4, NUF2, OPLAH, P2RX1, PAQR4, PCF11, PEMT, PHF23, PITPNA, PLAUR, PLIN3, POLD4, PPP1R13L, PRMT5, PSAPL1, PTK6, RAB27B, RAD54L, RASAL1, RBM6, RETSAT, RHOD, RNF141, RPL6, RUNDC3A, SAMD9, SCN3B, SENP3, SESN1, SGSH, SIX1, SLC23A2, SLC35A3, SLC7A14, SMCO2, SNX12, SPDEF, SPTY2D1, ST14, STS, SYT14, TBCC, TCTN1, TFRC, TLL1, TMEM179, TMOD3, TNIK, TSPAN1, TUBD1, UEVLD, USP10, VDAC1, VWA5B2, XDH, ZBTB48, ZFP2, ZNF32, ZNF546, ZSCAN20

Column: 41598_2023_49752_MOESM5_ESM.docx-0-A2ML1
Caption: cluster by univariate COX analysis and identified 1416 DEGs associated with prognosis (Supplementary Table **S3**)  Supplementary Table S3
Genes (140): ACSL6, ADM, AHR, ANAPC1, ANXA2, APOBEC1, ARL14, ASF1B, ATP6V1G2, B3GNT7, BDH1, BMP4, BUB1B, C22orf39, CABP4, CAPN2, CAV2, CCNB1, CDA, CDCP1, CDR2L, CENPN, CHRNB2, CLEC4F, CNOT6, CREBL2, CSTF2, CYP2S1, DDX24, DGCR6L, DLGAP5, DPP3, DTX3, ECM1, ELAVL4, EPHB4, ERVMER34-1, EZR, FAM117A, FBXO9, FIG4, FRMD5, GABARAPL2, GDE1, GLCCI1, GPLD1, GPSM2, GTPBP2, H2AC13, HDHD2, HJURP, HMGCLL1, HPDL, IGF2BP3, IL20RB, IQSEC3, ITGA6, KATNBL1, KCTD2, KIF18B, KLF5, KPNA5, LACTB, LEMD1, LMNB2, LRRC8A, MALL, MASTL, MECOM, MIF4GD, MOAP1, MRPL15, MTFR1, MXD1, MYO5B, NCAPH, NEFM, NIP7, NOVA1, NUP93, P2RY2, PARP4, PCSK1N, PERP, PHF6, PKD1L2, PLBD1, PLK1, POMT1, PPP1R14D, PPT2, PROM2, PSD, PTPN12, RAB39A, RAET1E, RASAL2, RBM7, RFC4, RHPN2, RNF146, RPS6KA1, RUMY2, RXRB, SARM1, SCNN1A, SEPHS1, SETDB2, SGSM1, SKA1, SLC25A11, SLC35D4, SLC35F2, SLC7A6OS, SMDT1, SNX7, SPDL1, SQLE, ST18, STX19, SYT4, TBCCD1, TEAD2, TGFA, TMBIM1, TMPRSS4, TNNT1, TRAF7, TSPAN15, TUBGCP6, UHRF1, USP18, VDR, WDFY1, XKR4, ZBTB7B, ZFP3, ZNF34, ZNF582, ZSCAN26

Column: 41598_2023_49752_MOESM5_ESM.docx-0-ABCA10
Caption: cluster by univariate COX analysis and identified 1416 DEGs associated with prognosis (Supplementary Table **S3**)  Supplementary Table S3
Genes (138): ACTBL2, ADORA2A, AK4, ANAPC16, APOL1, ARL6IP6, ASPH, ATP8A1, B4GALT5, BEAN1, BORA, BZW1, C22orf42, CACNA1A, CAPRIN1, CBX3, CCNB2, CDC20, CDH10, CEACAM6, CEP152, CIRBP, CLIC1, CNPY3, CREG2, CTC1, CYP46A1, DDX25, DHFR, DMAP1, DPP7, DTX3L, ECT2, ELF4, EPHX4, ESCO2, F10, FBXW4, FLNB, FRRS1, GABRG2, GDF11, GLRX3, GPN1, GPX3, GTSE1, H2AC16, HEATR1, HK1, HMGCS1, IGIP, INA, IRAK2, ITGB4, KCMF1, KCTD5, KIF20A, KLHDC1, KPNA7, LACTB2, LGALS3, LMO7, LRRC8E, MAP1LC3A, MB, MELK, MOCOS, MRPS10, MTFR2, MYBL2, MYOF, NCDN, NEIL3, NIBAN2, NIPAL1, NOVA2, NUSAP1, ORC1, P4HA1, PARPBP, PDCD10, PEX13, PHLDA1, PKM, PLAAT2, PLCB3, PLK4, PON2, PPP1R3B, PRADC1, PRPF40A, PSD3, PTPRR, RAB39B, RAET1L, RASD1, RCAN1, RFWD3, RIC3, RNF149, RPS6KA4, S100A10, SAT2, SDC1, SERINC1, SEZ6, SGSM2, SKA3, SLC25A24, SLC38A1, SLCO2B1, SOBP, SPIRE2, SRPK1, STAMBP, STXBP1, SYTL4, TBKBP1, TEAD3, THAP7, TMC7, TMEM40, TMSB10, TNR, TRIM15, TSPAN5, TXNDC15, UNC119B, UQCC5, USP20, VEGFB, WDHD1, XPA, ZCCHC18, ZNF10, ZNF358, ZNF583, ZW10

Column: 41598_2023_49752_MOESM5_ESM.docx-0-ABCA5
Caption: cluster by univariate COX analysis and identified 1416 DEGs associated with prognosis (Supplementary Table **S3**)  Supplementary Table S3
Genes (137): ACTL6A, ADORA2B, ALDH3B1, ANAPC2, APPBP2, ARMC10, ASPM, ATR, BAK1, BEND5, BRCA1, BZW2, C4BPB, CACNA1B, CARD11, CBX7, CCND1, CDC25C, CDH3, CELF3, CEP55, CIT, CLIC3, COL17A1, CRHBP, CTNNA1, CYP4F11, DDX5, DHRS9, DNAH3, DPY19L1, DTX4, EFNA4, ELOVL1, EPS8, ESPL1, F13A1, FAM135B, FEN1, FLRT3, FRRS1L, GABRP, GGA2, GMPS, GPR162, GREB1L, GULP1, HFM1, HK2, HMGN3, HRH1, IGSF3, INCENP, IRAK4, ITGB6, KCNB2, KDM5B, KIF20B, KLHL22, KRT13, LAD1, LIN9, LONRF2, LSM12, MAP2, MBD3, MET, MOCS2, MSH2, MTHFD1, MYD88, NAP1L1, NCEH1, NEK2, NIPSNAP3B, NPAS2, NXF1, ORC6, PADI1, PATL1, PDCD6IP, PFDN5, PHYHD1, PKMYT1, PLCD3, PLTP, POU2F3, PPP1R3F, PRAF2, PRR11, PSEN1, PTPRU, RAB3C, RAI14, RASEF, RCAN2, RFX6, RIF1, RNF167, S100A11, SACK1B, SBF2, SDC4, SERPINB3, SEZ6L, SH2D3A, SLC12A5, SLC25A27, SLC39A1, SLFN13, SMOX, SOCS2, SPOCD1, SRSF12, STAT4, STXBP5L, TACSTD2, TCEA2, TEC, THEM4, TMCC1, TMEM41A, TMTC2, TNRC6C, TRIM16, TSPAN7, TYMS, UNC13A, USP30, VEZT, WDR17, XRCC2, ZCWPW1, ZNF181, ZNF367, ZNF594, ZWILCH

Column: 41598_2023_49752_MOESM5_ESM.docx-0-ABCC1
Caption: cluster by univariate COX analysis and identified 1416 DEGs associated with prognosis (Supplementary Table **S3**)  Supplementary Table S3
Genes (136): ACTL6B, AFAP1, ALDH9A1, ANGEL1, AQP5, ARMC12, ASTN1, ATRNL1, BARD1, BEX4, BRCA2, C12orf56, C6orf132, CACNA2D2, CARS1, CCDC106, CCNE1, CDC45, CDK1, CELF4, CERK, CKAP2L, CLIP3, COPRS, CRIP3, CTNND1, DAAM2, DDX60, DIAPH1, DNAJC18, DUSP26, EFNA5, ELOVL4, EPS8L1, ESYT2, F2RL1, FHIP1A, FLYWCH2, FTSJ1, GALNT16, GID8, GNA15, GPR39, GRHL2, GYG1, HHIP, HKDC1, HMGXB4, HS3ST1, IGSF9, ING5, IRS1, ITPR3, KCNC3, KIF23, KLK11, KRT15, LAMA3, LOXL2, LUC7L, MAP3K13, MBOAT2, METAP1, MKI67, MOGAT3, MSI1, MTHFD2, MYEF2, NAP1L2, NCK1, NEK7, NHSL3, NISCH, NQO1, OAS1, ORMDL1, PAFAH1B1, PAWR, PDIA4, PGAM1, PI3, PKP3, PLCXD3, PML, PPFIA1, PPP2R2A, PRC1, PRR5L, PSMA5, PTTG1, RAB8A, RALA, RBBP8, RCC1, RGMA, RIPK2, RNF168, RRAS, S100A14, SACK1D, SCAMP5, SDCBP2, SERPINB4, SFN, SH2D4A, SLC16A3, SLC25A43, SLC44A1, SLK, SNAP25, SOWAHB, SPRR1A, SRSF6, STEAP1, STYK1, TAGLN3, TCEAL1, TENM1, TICRR, TMEM123, TMEM59L, TMX4, TNS4, TRIM29, TSPYL1, UBA6, UNC13D, USP39, VGLL1, WDR37, YAP1, ZDHHC20, ZNF185, ZNF428, ZNF596, ZWINT

Column: 41598_2023_49752_MOESM5_ESM.docx-0-ABCC3
Caption: cluster by univariate COX analysis and identified 1416 DEGs associated with prognosis (Supplementary Table **S3**)  Supplementary Table S3
Genes (138): ACTN4, AGER, ALG3, ANKRD16, ANXA3, ARAP2, ARB2A, ARMC2, ATAD2, AUNIP, BAZ1A, BFAR, BRCC3, C12orf57, CALY, CASD1, CCDC15, CCNF, CDC6, CDK12, CELSR1, CES4A, CKAP5, CLSPN, COPS3, CRMP1, CTTN, DCAKD, DDX60L, DIAPH3, DNAJC6, DSC2, DVL2, EFNB1, ELP5, ERBB2, ETV6, F3, FANCB, FERMT1, FMN1, FUNDC2, GALNT5, GINS1, GNAZ, GPR75, GRIA2, H1-0, H2BC12, HHLA2, HLA-B, HMMR, HSD17B14, IL11RA, INPP4B, IRX5, ITPRIPL2, KCNH3, KIAA1586, KIF2C, KLK6, KRT16, LAMB3, LPAR5, LY6E, MAP3K15, MCM10, METTL16, MLKL, MOSPD1, MSLN, MTMR2, MYEOV, NAP1L3, NCOA5, NENF, NKIRAS1, NRIP2, OAS3, OSBPL10, PAFAH1B2, PBK, PDK1, PGK1, PI4KB, PLAAT3, PLEC, PMM2, PPIP5K1, PPP2R2B, PRDM8, PRRC2C, PSMD1, PUS7, RABEP1, RALB, RBM10, RCE1, RGS11, RIPK3, RNF169, RRM1, S100A2, SCG2, SEC11C, SERPINB5, SFR1, SH3GL2, SLC16A5, SLC26A11, SLC52A3, SMAD3, SNAP91, SOWAHC, SPRR1B, SSBP4, STIL, SULT2B1, TALDO1, TCEAL3, TES, TIMM22, TMEM139, TMEM63C, TNFRSF10A, TOB1, TRIM31, TSPYL2, UBE2A, UNC5B, USP51, VILL, WDR76, YARS1, ZDHHC3, ZNF207, ZNF429, ZNF641

Column: 41598_2023_49752_MOESM5_ESM.docx-0-ABCC8
Caption: cluster by univariate COX analysis and identified 1416 DEGs associated with prognosis (Supplementary Table **S3**)  Supplementary Table S3
Genes (137): ACTR3, AGFG1, ALKBH5, ANKRD22, AP1S3, AREG, ARNT2, ATCAY, AURKA, BCL10, BHLHE40, BRIP1, CAMK2B, CASK, CCDC158, CD109, CDC73, CDK2, CENPA, CFL1, CKS1B, CNIH2, COQ10A, CRTC1, CTTNBP2NL, DCT, DEF8, DIRAS1, DNMT3A, DSCAM, DYNC1I1, EFNB2, EME1, ERCC6L, ETV7, FADD, FANCD2, FGD6, FMN2, FUT8, GAN, GJB2, GNG4, GPR87, GSDMC, H2BC17, HCAR1, HDIP1, HILPDA, HLA-C, HNRNPF, HTATIP2, IL17RE, INPP5K, INTS15, ISCA1, JPH3, KCNIP3, KIF11, KIF4A, KLK7, KRT17, LAMC2, LPCAT2, LYRM1, MAP4K4, MCM2, MMEL1, MPP2, MST1R, MTMR7, NAP1L5, NDC1, NET1, NLGN1, NT5C3B, OASL, OSGIN2, PAIP2, PBXIP1, PDZD4, PGM2, PIEZO1, PLA2G2F, PLEK2, PNMA3, PPM1D, PPP3CA, PRELID2, PRRG1, PSMD14, PYGB, RACGAP1, RALBP1, RBM11, RDH10, RGS22, RIPPLY2, RPAIN, RRM2, S100P, SCG3, SEC14L2, SERPINB7, SFTA2, SH3TC2, SLC1A5, SLC29A4, SLC5A3, SMAGP, SP140L, SPRR3, SSH3, STIP1, SUPT4H1, TAFA2, TANC1, TCEAL5, TET3, TINAGL1, TMEM154, TMEM87A, TMT1A, TNFRSF10B, TOMM7, TRIM5, TSPYL4, UBE2T, UNC79, USP54, VIM, WEE1, YEATS2, ZDHHC5, ZNF217, ZNF483, ZNF76

Column: 41598_2023_49752_MOESM5_ESM.docx-0-ABHD14A
Caption: cluster by univariate COX analysis and identified 1416 DEGs associated with prognosis (Supplementary Table **S3**)  Supplementary Table S3
Genes (134): ADAM10, AGMO, ALPK1, ANKRD27, AP3B2, ARHGAP11A, ATG16L1, AURKB, BCL2L1, BIK, BMAL2, BSN, C8orf74, CAMTA2, CASKIN2, CCDC68, CD151, CDCA2, CDK6, CENPE, CHD5, CKS2, CNKSR2, CORO2A, CRY2, CXorf38, DCTN5, DENND4B, DKK1, DOCK5, DSCC1, DZIP3, EFR3B, EML6, EREG, EVPL, FBF1, FGF10, FNDC3B, FXR2, GART, GJB4, GNG7, GPRASP1, GSK3B, H1-5, H3C3, HCAR3, HLF, HOXB5, HROB, HTR1D, IL18, INSIG2, ISCU, JRKL, KCNJ11, KIF13B, KIF4B, KLK8, KRT18, LANCL3, LDAF1, LRCH1, LYRM9, MAP6, MCM4, MGAT4B, MMP1, MPZL2, MSX2, MUC16, MYL12A, NCALD, NDC80, NEURL4, NLN, NTF4, OIP5, OVOL1, PAK3, PCDH1, PDZK1IP1, PGM2L1, PIGA, PLA2G6, PLEKHA6, PNPLA7, PPM1E, PPP3CB, PRICKLE3, PRRT1, PSMD7, RAD18, RANGRF, RBM23, REEP2, RGS9, RPE, RSAD1, SACM1L, SCG5, SEMA3B, SERPINB8, SFTPA2, SHCBP1, SLC20A1, SLC2A1, SLC6A14, SMARCA2, SPAG7, SPTB, STK31, SVOP, TAFA4, TBC1D13, TCF19, TFCP2L1, TJP1, TMEM87B, TNFRSF10D, TOP2A, TRIM59, TTK, UBTF, UNC80, VAMP2, VCF2, VPS35, WNK3, YES1, ZDHHC7, ZNF248, ZNF488

Column: 41598_2023_49752_MOESM5_ESM.docx-0-ABHD15; 41598_2023_49752_MOESM5_ESM.docx-0-ABTB2
Caption: cluster by univariate COX analysis and identified 1416 DEGs associated with prognosis (Supplementary Table **S3**)  Supplementary Table S3
Genes (136): ADAM9, AGPS, AMBRA1, ANKRD50, AP3S1, ARHGAP21, ARPC2, ATIC, B2M, BCL2L14, BIRC5, BTBD16, C19orf33, CA11, CAP1, CASP10, CCDC80, CD2AP, CDCA4, CDK9, CENPF, CHEK1, CLASP2, CNN3, COX6B2, CRYBA2, CYB5B, DCX, DEPDC1, DLAT, DOCK9, DSG2, E2F1, ENDOD1, ERI1, EXO1, FAM110B, FBLL1, FGF14, FOXL1, FXYD6, GATAD2A, GJB5, GOLGA8B, GPRASP2, GSTA4, H1-2, H3C10, HDAC5, HMGA1, HOXB6, IFI27, IL1A, INSM1, ITCH, JUN, KCNK6, KIF14, KIF5A, KNOP1, LASP1, LIPH, LRP10, LYSMD2, MAPK4, MCM8, MGLL, MIMS1, MMP12, MPZL3, MUC21, MYL12B, NCAPD3, NDE1, NFE2L3, NMI, NUAK2, OLA1, OXSR1, PALB2, PCDH19, PEBP1, PHF10, PIK3CB, PLA2R1, PLEKHA7, POC1A, PPP1CA, PPP4C, PRKDC, PRSS22, PTBP3, QDPR, RAD51, RAP1B, RBM41, REEP3, RHBDF1, RND2, RPL15, RTKN2, SAFB2, SCML2, SEMA4B, SERPINI1, SFXN3, SHISA7, SLC22A17, SLC2A11, SLC6A17, SMC2, SNRNP70, SPATS2L, SPTBN2, SSRP1, STK33, SYP, TBC1D17, TCF7L2, TFG, TK1, TMEM171, TMEM88, TNFRSF21, TPM4, TRIP10, TTYH3, UNK, VANGL1, VPS4B, WNT2, YWHAZ, ZDHHC9, ZNF25, ZNF491, ZNF79

Column: 41598_2023_49752_MOESM5_ESM.docx-0-ACADVL
Caption: cluster by univariate COX analysis and identified 1416 DEGs associated with prognosis (Supplementary Table **S3**)  Supplementary Table S3
Genes (136): ADAMTSL2, AGRN, AMZ2, ANLN, APLP1, ARHGAP26, ASAP2, ATP2A3, B3GNT2, BCL2L15, BLM, BTBD6, CA12, CAPG, CASP2, CCL20, CD58, CDCA5, CDKN3, CENPI, CHML, CLDN1, CNNM4, CPE, CSAD, CYB5D2, DDIT4, DEPDC1B, DLG5, DPH5, DSG3, E2F7, EIF5A2, ENO1, ERLIN1, EXT1, FAM111B, FAM222A, FBRSL1, FGFBP1, FIRRM, FOXM1, FZD6, GBP3, GJB6, GORASP2, GPRC5A, GSTP1, H1-3, H4C8, HDDC2, HOXB7, IFITM10, IL1RAP, IQGAP1, ITGA2, JUP, KCNMB2, KIF15, KIF5C, KNSTRN, KRT19, LCMT2, LIPM, LRRC4B, MACC1, MAPK8IP2, MCOLN1, MGST1, MMP13, MRAS, MT1M, MUC4, MYL6B, NCAPG, NDUFB8, NGEF, NMU, OMP, OXTR, PAM, PCDH7, PEG3, PHF21B, PIPOX, PLAT, PLEKHN1, POF1B, PPP1R10, PPP4R1, PRMT3, PRSS8, PTGES, RAB11FIP3, RAD51AP1, RASA4, RBM5, RELA, RHOC, RNF122, RPL21, RTN1, SALL2, SCN3A, SEMA7A, SERTAD2, SGMS2, SIK2, SLC30A1, SLC6A20, SMC4, SNTG1, SPC24, SPTLC2, SSTR2, STRN, SYPL2, TBC1D2, TCTA, TFPI, TLE2, TMEM175, TMEM92, TNFSF11, TPX2, TRIP13, TUBA1C, UCK1, USF2, VASP, VTI1A, WNT7B, ZER1, ZNF267, ZNF540, ZNF862
